Source: Rummagene, which extracts columns of genes from supplementary tables. Genes are given as human symbols even where the study used another organism, and not in the table's order.

Genes (446): ADA2, ADIPOQ, ADM, ADM2, AGRP, AGT, AIMP1, AMBN, AMELX, AMH, ANGPTL5, ANGPTL7, APLN, AREG, ARTN, AVP, AZU1, BDNF, BMP1, BMP10, BMP15, BMP2, BMP3, BMP4, BMP5, BMP6, BMP7, BMP8A, BMP8B, BTC, C3, C5, CALCA, CALCB, CAMP, CAT, CCK, CCL1, CCL11, CCL13, CCL14, CCL15, CCL16, CCL17, CCL18, CCL19, CCL2, CCL20, CCL21, CCL22, CCL23, CCL24, CCL25, CCL26, CCL27, CCL28, CCL3, CCL3L1, CCL3L3, CCL4, CCL4L1, CCL4L2, CCL5, CCL7, CCL8, CCN1, CCN2, CD320, CD40LG, CD70, CDNF, CER1, CGA, CGB1, CGB2, CGB5, CGB7, CGB8, CHGA, CHGB, CKLF, CLCF1, CLEC11A, CMA1, CMTM1, CMTM2, CMTM3, CMTM4, CMTM5, CMTM6, CMTM7, CMTM8, CNTF, CORT, CRH, CRIPTO, CRIPTO3, CSF1, CSF2, CSF3, CSH1, CSH2, CSHL1, CSPG5, CTF1, CTSG, CX3CL1, CXCL1, CXCL10, CXCL11, CXCL12, CXCL13, CXCL14, CXCL16, CXCL17, CXCL2, CXCL3, CXCL5, CXCL6, CXCL8, CXCL9, DEFA1, DEFA3, DEFA5, DEFB1, DEFB103A, DEFB104A, DKK1, EBI3, EDN1, EDN2, EDN3, EGF, EPGN, EPO, EREG, ESM1, FAM3B, FAM3C, FAM3D, FASLG, FGF1, FGF10, FGF11, FGF12, FGF13, FGF14, FGF16, FGF17, FGF18, FGF19, FGF2, FGF20, FGF21, FGF22, FGF23, FGF3, FGF4, FGF5, FGF6, FGF7, FGF8, FGF9, FIGNL2, FLT3LG, FSHB, GAL, GALP, GAST, GCG, GDF1, GDF10, GDF11, GDF15, GDF2, GDF3, GDF5, GDF6, GDF7, GDF9, GDNF, GH1, GH2, GHRH, GHRL, GIP, GKN1, GMFB, GMFG, GNRH1, GNRH2, GPHA2, GPHB5, GPI, GREM1, GREM2, GRN, GRP, GUCA2A, HAMP, HBEGF, HDGF, HDGFL3, HGF, HTN3, IAPP, IFNA1, IFNA10, IFNA13, IFNA14, IFNA16, IFNA17, IFNA2, IFNA21, IFNA4, IFNA5, IFNA6, IFNA7, IFNA8, IFNB1, IFNE, IFNG, IFNK, IFNL1, IFNL2, IFNL3, IFNW1, IGF1, IGF2, IL10, IL11, IL12A, IL12B, IL13, IL15, IL16, IL17A, IL17B, IL17C, IL17D, IL17F, IL18, IL19, IL1A, IL1B, IL1RN, IL2, IL20, IL21, IL22, IL23A, IL24, IL25, IL26, IL27, IL3, IL31, IL32, IL33, IL34, IL36A, IL36B, IL36G, IL36RN, IL37, IL38, IL4, IL5, IL6, IL6ST, IL7, IL9, INHA, INHBA, INHBB, INHBC, INHBE, INS, INS-IGF2, INSL3, INSL4, INSL5, INSL6, JAG1, JAG2, KITLG, KL, LACRT, LECT2, LEFTY1, LEFTY2, LEP, LHB, LIF, LRSAM1, LTA, LTB, LTBP1, LTBP2, LTBP3, LTBP4, MANF, MDK, MIA, MIF, MLN, MSTN, MYDGF, NAMPT, NDP, NENF, NGF, NMB, NODAL, NPFF, NPPA, NPPB, NPPC, NPY, NRG1, NRG2, NRG3, NRG4, NRTN, NTF3, NTF4, NTS, NUDT6, OGN, OSGIN1, OSM, OSTN, OXT, PDGFA, PDGFB, PDGFC, PDGFD, PDGFRA, PDGFRB, PDGFRL, PDYN, PENK, PF4, PF4V1, PGF, PLAU, PMCH, PNOC, POMC, PPBP, PPY, PRL, PRLH, PROK1, PROK2, PSPN, PTH, PTH2, PTHLH, PTN, PYY, QRFP, RABEP1, RABEP2, REG1A, RETN, RETNLB, RLN1, RLN2, RLN3, RNASE2, S100A6, SAA1, SAA2, SBDS, SCG2, SCGB3A1, SCT, SECTM1, SEMA3A, SEMA3B, SEMA3C, SEMA3D, SEMA3E, SEMA3F, SEMA3G, SEMA4A, SEMA4B, SEMA4C, SEMA4D, SEMA4F, SEMA4G, SEMA5A, SEMA5B, SEMA6A, SEMA6B, SEMA6C, SEMA6D, SEMA7A, SLIT1, SLIT2, SLURP1, SPP1, SST, STC1, STC2, TAC1, TG, TGFA, TGFB1, TGFB2, TGFB3, THPO, TNC, TNF, TNFRSF11B, TNFSF10, TNFSF11, TNFSF12, TNFSF13, TNFSF13B, TNFSF14, TNFSF15, TNFSF18, TNFSF4, TNFSF8, TNFSF9, TOR2A, TRH, TSHB, TSLP, TXLNA, TYMP, UCN, UCN2, UCN3, UTS2, UTS2B, VEGFA, VEGFB, VEGFC, VEGFD, VGF, VIP, XCL1, XCL2
Column: mmc4.xls-obesity_GWAS_genes-Supp_Table_3_List_of_comorbid_genes
Caption: infectious diseases, rare syndromes, chronic obstructive pulmonary disease, cardiovascular disease, hypertension, obesity, and diabetes (**Table S3**)  Table S3. List of comorbid genes, related toFigure 2

Genes (301): ACKR1, ACKR3, ACVR1B, ACVR1C, ACVR2A, ACVR2B, ACVRL1, ADCYAP1R1, ADIPOR1, ADIPOR2, ADRB1, ADRB2, AGTR1, AGTR2, AMHR2, ANGPT1, ANGPT4, ANGPTL1, ANGPTL2, ANGPTL3, ANGPTL4, ANGPTL6, APLNR, AR, AVPR1A, AVPR1B, AVPR2, BMPR1A, BMPR1B, BMPR2, BRD8, C3AR1, C5AR1, C5AR2, CALCR, CALCRL, CCR1, CCR10, CCR3, CCR4, CCR5, CCR6, CCR7, CCR8, CCR9, CCRL2, CD40, CMKLR1, CNTFR, CRHR1, CRHR2, CRIM1, CRLF1, CRLF2, CRLF3, CSF1R, CSF2RA, CSF2RB, CSF3R, CX3CR1, CXCR2, CXCR3, CXCR4, CXCR5, CXCR6, CYSLTR1, CYSLTR2, EDNRA, EDNRB, EGFR, ENG, EPOR, ESR1, ESR2, ESRRA, ESRRB, ESRRG, FGFR1, FGFR2, FGFR3, FGFR4, FGFRL1, FLT1, FLT3, FLT4, FPR1, FPR2, FSHR, GALR2, GALR3, GCGR, GHR, GHRHR, GHSR, GIPR, GLP1R, GLP2R, GNRHR, GPER1, GPR17, GPR32, GPR33, HNF4A, HNF4G, HTR3A, HTR3B, HTR3C, HTR3D, HTR3E, IFNAR1, IFNAR2, IFNGR1, IFNGR2, IFNLR1, IGF1R, IGF2R, IL10RA, IL10RB, IL11RA, IL12RB1, IL12RB2, IL13RA1, IL13RA2, IL15RA, IL17RA, IL17RB, IL17RC, IL17RD, IL17RE, IL18R1, IL18RAP, IL1R1, IL1R2, IL1RAP, IL20RA, IL20RB, IL21R, IL22RA1, IL22RA2, IL23R, IL27RA, IL2RA, IL2RB, IL2RG, IL31RA, IL33R, IL36R, IL3RA, IL4R, IL5RA, IL6R, IL7R, IL9R, INSR, KDR, LEPR, LGR4, LGR5, LGR6, LHCGR, LIFR, LTB4R, LTB4R2, LTBR, MC1R, MC2R, MC3R, MC4R, MCHR1, MCHR2, MET, MLNR, MPL, MTNR1A, MTNR1B, NGFR, NMBR, NPR1, NPR3, NR0B1, NR0B2, NR1D1, NR1D2, NR1H2, NR1H3, NR1H4, NR1I2, NR1I3, NR2C1, NR2C2, NR2E1, NR2E3, NR2F1, NR2F2, NR2F6, NR3C1, NR3C2, NR4A1, NR4A2, NR4A3, NR5A1, NR5A2, NR6A1, NRP1, NRP2, OGFR, OPRD1, OPRK1, OPRL1, OPRM1, OSMR, OXTR, PGR, PGRMC2, PLAUR, PLXNA1, PLXNA2, PLXNA3, PLXNA4, PLXNB1, PLXNB2, PLXNB3, PLXNC1, PLXND1, PPARA, PPARD, PPARG, PRLHR, PRLR, PTAFR, PTGDR, PTGDR2, PTGDS, PTGER1, PTGER2, PTGER3, PTGER4, PTGFR, PTH1R, PTH2R, RARA, RARB, RARG, ROBO1, ROBO2, ROBO3, RORA, RORB, RORC, RXFP1, RXFP2, RXFP3, RXRA, RXRB, RXRG, S1PR1, S1PR2, SCTR, SDC1, SDC2, SDC3, SDC4, SORT1, SSTR1, SSTR2, SSTR5, TACR1, TEK, TGFBR1, TGFBR2, TGFBR3, THRA, THRB, TIE1, TNFRSF10A, TNFRSF10B, TNFRSF10C, TNFRSF10D, TNFRSF11A, TNFRSF12A, TNFRSF13B, TNFRSF13C, TNFRSF14, TNFRSF17, TNFRSF18, TNFRSF19, TNFRSF1A, TNFRSF1B, TNFRSF21, TNFRSF25, TNFRSF4, TNFRSF6B, TNFRSF8, TNFRSF9, TRHR, TSHR, TUBB3, VDR, VIPR1, VIPR2, XCR1
Column: mmc4.xls-obesity_GWAS_genes-Unnamed_1

Genes (32): ACKR1, APOL1, C5, C6, C7, C8A, C8B, C8G, C9, CARD9, CCR5, CFD, CFP, FUT2, IFNGR1, IFNGR2, IKBKG, IL12B, IL12RB1, IL17F, IL17RA, IRAK4, IRF7, PACRG, PRKN, SH2D1A, STAT1, TMC6, TMC8, TNFRSF4, UNC93B1, XIAP
Column: mmc4.xls-obesity_GWAS_genes-Unnamed_2

Genes (281): ACTB, ACTL6B, ACY1, ADNP, ADSL, AFF2, AHDC1, AHI1, ALDH1A3, ALDH5A1, ALG6, ANKRD11, ANKS1B, AP1S2, ARHGEF9, ARID1B, ARID2, ARNT2, ARX, ASH1L, ASPM, ASXL3, ATP1A1, ATP1A3, ATRX, AUTS2, BBS4, BCL11A, BCORL1, BRAF, BRD4, BRSK2, BRWD3, C12orf57, CACNA1B, CACNA1C, CACNA1D, CACNA1G, CAMK2A, CAMK2B, CASK, CCNK, CDC42BPB, CDK13, CDK8, CDKL5, CEP135, CEP290, CEP41, CHAMP1, CHD2, CHD3, CHD7, CHD8, CHKB, CHMP1A, CLCN4, CLN8, CNKSR2, CNOT3, CNTN4, CNTNAP2, CREBBP, CSDE1, CTCF, CTNNA2, CTNNB1, CTTNBP2, CUX2, CYP11B1, CYP27A1, DDX3X, DEAF1, DEPDC5, DHCR7, DHX30, DISC1, DLG4, DLL1, DMD, DMPK, DNMT3A, DOLK, DPYD, DYNC1H1, DYRK1A, EBF3, EEF1A2, EHMT1, EP300, ESR2, FBXO11, FMR1, FOXG1, FOXP1, FRMPD4, GABBR2, GATM, GRID2, GRIN2A, GRIN2B, HCFC1, HDAC4, HDAC8, HECW2, HEPACAM, HIVEP2, HNRNPH2, HNRNPU, HOXA1, HRAS, HSD11B1, HUWE1, INTS1, IQSEC2, IRF2BPL, JARID2, KANSL1, KAT6A, KCNB1, KCND3, KCNJ10, KCNMA1, KCNQ2, KDM3B, KDM5B, KDM5C, KDM6A, KDM6B, KIF14, KIF5C, KMT2A, KMT2C, KMT2E, KMT5B, KPTN, LNPK, LRP2, LZTR1, MAGEL2, MAOA, MBD5, MBOAT7, MECP2, MED12L, MED13, MED13L, MEF2C, MEIS2, MTF1, MTHFR, MTOR, MYT1L, NAA15, NACC1, NBEA, NEXMIF, NF1, NFIB, NFIX, NIPBL, NR2F1, NR3C2, NRXN1, NSD1, NTNG1, NTNG2, NTRK1, NTRK2, NTRK3, OCRL, OPHN1, PACS1, PACS2, PAH, PAK1, PAX6, PCCA, PCCB, PCDH15, PCDH19, PHF21A, PHF8, PHIP, PIK3R2, POGZ, POMGNT1, POU3F3, PPM1D, PPP2CA, PPP2R5D, PRICKLE1, PRKD1, PRKDC, PRODH, PRR12, PRUNE2, PSMD12, PTEN, PTPN11, RAC1, RAD21, RAI1, RALA, RELN, RERE, RHEB, RLIM, RNF135, RORA, RORB, RPL10, RPS6KA3, SATB2, SCN1A, SCN2A, SCN8A, SETBP1, SETD1B, SETD2, SETD5, SETDB2, SGSH, SHANK2, SHANK3, SIK1, SIN3A, SLC45A1, SLC6A1, SLC6A8, SLC9A6, SMARCA2, SMARCA4, SMARCC2, SMC1A, SMC3, SNX14, SON, SOX5, STAG1, STXBP1, SYNGAP1, SYT1, TAF1, TANC2, TAOK1, TBC1D23, TBCK, TBL1XR1, TBX1, TCF20, TCF4, TLK2, TRAF7, TRAPPC6B, TRAPPC9, TRIO, TRIP12, TRRAP, TSC1, TSC2, TTN, UBE3A, UNC13A, UPF3B, USP7, USP9X, VAMP2, VPS13B, WAC, WASF1, WDFY3, WDR26, WWOX, XPC, YY1, ZBTB20, ZMYND11, ZNF292, ZNF462, ZSWIM6
Column: mmc4.xls-obesity_GWAS_genes-Unnamed_3

Genes (145): ADAM19, ADAMTSL3, ADCY5, ADGRG6, AGER, AHNAK, AMZ1, ANXA11, APIP, ARHGAP42, ARHGEF38, ARMC2, ASAP2, ASB1, ASTN2, BMP8A, BTBD1, BTC, C1GALT1, CACNA2D3, CAPRIN2, CASZ1, CCDC69, CCDC91, CDC123, CDH11, CDH13, CEP70, CFDP1, CHRM3, CHRNA3, CHRNA5, CHRNB4, CNTN4, COL15A1, CRACR2B, CYS1, DDX27, DENND2D, DHX15, DLG2, DMWD, DOCK1, DSP, DTWD1, EEFSEC, EFCAB5, EML4, EMP2, EPOP, FAM13A, FGD6, FGF18, FTO, FUT8, GM2A, GPR65, GTF2I, HDAC4, HDAC7, HERC1, HEYL, HLA-B, HLA-DQA1, HLA-DQB1, HMGA2, HSBP1, HSF2BP, HSPA4, HTR4, HYKK, ID4, IP6K3, IREB2, ITGA1, ITGB8, ITPK1, KCNMA1, KLHL7, LEMD2, LRMDA, MFAP2, MFHAS1, MICAL3, MMP12, MMP15, MMP3, MTCL1, NPNT, NUP42, PABPC4, PCDH15, PCDH9, PDZD2, PITPNA, PKD2L1, PLB1, PLXNA4, PPARGC1A, PSORS1C1, RAB4B, RARB, RBMS3, RFX6, RIN3, RREB1, RSPH6A, RSRC1, SCGB1A1, SFTPD, SGCD, SGF29, SIX1, SIX4, SLC30A10, SLC35F3, SLMAP, SPATA9, SPMIP8, SPPL2C, STAU1, STN1, SYN3, SYNPO2L, TEKT5, TESK2, TET2, TGFB2, THRA, THSD4, TMEM219, TMEM254, TNPO1, TNRC6A, TNS1, TSPAN14, USP24, VGLL4, ZBTB38, ZBTB9, ZDHHC18, ZFPM2, ZKSCAN1, ZNF319, ZNF490
Column: mmc4.xls-obesity_GWAS_genes-Unnamed_4

Genes (242): ABCF3, ABCG8, ABHD17C, ADCY9, ADH1B, ADK, ADO, ADRB1, AGT, AKR1B1, AKR1B10, ALG9, APOE, APOLD1, ARHGAP42, ARID5B, ARL15, ATG7, ATL1, ATP2B1, ATXN2, AXIN1, BAHCC1, BANK1, BCAS3, BICC1, BMAL1, C1QTNF4, C20orf203, C22orf31, CABCOCO1, CACNA1D, CACNB2, CADPS2, CASZ1, CCDC148, CCDC170, CCND2, CDC25A, CDCA5, CDK6, CDKAL1, CELSR2, CERT1, CFDP1, CHDH, CKB, CLCN6, CMIP, COL4A1, CPEB2, CPEB4, CRTC1, CSK, CYP11B2, CYP1A2, DBH, DCUN1D5, DDX23, DDX56, DLEU7, DNMT1, DOCK7, DPEP1, DPYSL2, EBF1, ENPEP, EPHA2, FAM131C, FAM133B, FBN2, FBRSL1, FES, FGD5, FGF5, FGF9, FOSL2, FOXC1, FREM1, FTO, GCKR, GIT2, GLYAT, GMDS, GML, GOSR2, GRIFIN, GTF2B, GTF2I, GUCY1A1, HBS1L, HGFAC, HIBADH, HIPK2, HIVEP2, HMGCR, HNF4G, HOXB3, HOXB5, HOXC4, HPR, HS1BP3, HSD17B12, HSF2BP, HSPA4, IFT38, IGF2BP1, INPP5A, INSR, IRX1, JPH2, KANK2, KCNK3, KLF14, LCORL, LDLR, LFNG, LHFPL2, LIMA1, LPA, LPL, LSP1, MACROD1, MAD1L1, MAFB, MARK3, MCF2L, MECOM, MEX3C, MRAS, MTRF1, MXD3, MXI1, MYB, MYEOV, MYO9B, NAA38, NAV1, NCALD, NDUFAF6, NFATC2, NFKBIA, NHERF2, NMT1, NOS3, NPC1, NPC1L1, NPNT, NPR1, NPR3, NT5C2, ODAD2, OPRL1, OR10AD1, PALM2AKAP2, PAQR5, PAX2, PCDH18, PCNX1, PCSK9, PDE10A, PDILT, PGPEP1, PHF13, PKD2L1, PKHD1, PLCB1, PLCE1, PLEKHG1, PLPP3, PNKD, PRDM16, PRDM6, PRDM8, PREX1, PRKAG2, PRKAG3, PRKCE, PRSS36, PRSS8, RERE, REXO1, RGL3, RNF43, RORA, RPS6, RTKN2, RUVBL1, RXFP2, RYK, S1PR2, SCAF1, SEPTIN9, SH2B3, SIPA1L2, SLC7A1, SLC9B1, SMARCA4, SMARCE1, SORBS1, SORCS3, SOS2, SOX6, SPTBN5, SRRM1, SVEP1, SWAP70, TANGO2, TBC1D19, TCHP, TERF2, THADA, TIMD4, TMBIM1, TRIM48, TSC22D2, TXNL4B, UBASH3B, UBN1, UBXN2B, UHRF1, UNC13D, UPF3A, USP34, USP36, USP38, VDR, VEGFA, WAPL, WNT2B, WNT3A, WRN, YEATS4, YES1, ZC3HC1, ZCCHC7, ZDHHC18, ZFAND2A, ZFPM2, ZNF268, ZNF831, ZPR1
Column: mmc4.xls-obesity_GWAS_genes-Unnamed_5

Genes (100): ADRB1, AMPD3, APOE, ARHGAP42, ATP2B1, ATXN2, BAG6, BANK1, BCAR1, BORCS7, CABCOCO1, CACNA1D, CACNB2, CAPZA1, CASZ1, CERS5, CNNM2, CSK, CUX2, CYP11B2, CYP17A1, CYP1A2, DLK1, DNAAF10, EML6, ENPEP, FAM219B, FES, FGD4, FGD5, FGF5, FOLH1, FRMD3, FSTL4, FURIN, GML, GPR20, GPR39, GRM5, GUCY1B1, HECTD4, HFE, HLA-B, HMGCS2, HOXA10, HOXA11, HOXA3, HOXB3, INSR, KCNK3, L3MBTL4, LRRC10B, LRRC4C, LRRC7, LSP1, MACROD2, MOV10, MPI, MTCH2, MTHFR, MYO6, MYO9B, NDUFS3, NFATC2, NHLRC2, NOS3, NPR3, NR1H3, NT5C2, NUP160, OR4X1, OR5B12, PGPEP1, PHETA1, PLCD3, PLCE1, PLEKHH2, PRDM16, PRDM8, PSMC3, PTPMT1, PTPRJ, RGL3, RPTOR, SBF2, SEMA7A, SLC12A9, SLC39A12, SLC39A8, SLC44A4, STK3, STN1, SWAP70, ULK4, UMOD, USP8, WNT2B, YES1, ZFAT, ZNF831
Column: mmc4.xls-obesity_GWAS_genes-Unnamed_6

Genes (58): AGPAT3, ALDH1A2, ANKRD26, APOB, APOC1, BAZ1B, BCAS3, BCL3, BSX, C2, CARMIL1, CELSR2, CERT1, CETP, CPS1, CUBN, FADS1, FADS2, FTO, GCKR, HBB, HERPUD1, HLA-DRA, ITPK1, LIPC, LPA, LPL, MAML3, MLXIPL, MX1, NFATC1, NRBP1, OR11A1, OR2B2, PDILT, PIP5K1B, PLEKHH2, POLK, PPM1G, PRKAG2, SEMA5B, SHROOM3, SIK3, SLC30A3, SLC39A8, SUGP1, TCF7L2, TDRD15, TMPRSS2, TPRKB, TRIB1, TRIM27, TRIM31, UMOD, UNCX, VPS37D, ZFHX3, ZPR1
Column: mmc4.xls-obesity_GWAS_genes-Unnamed_7

Genes (130): ABO, ADCY3, ADCY9, ANO5, ARG1, AZU1, BCDIN3D, BDNF, C7, CA6, CADM2, CBLIF, CCDC77, CCL16, CCL18, CCL23, CCL25, CFB, CFH, CHL1, CMKLR2, CNTN5, CPN1, CRIPTO, CUL4A, CXCR5, DGKG, DNAJC27, DRC4, ECM1, ETV5, FAIM2, FARS2, FCN2, FHIT, FPGT-TNNI3K, FTO, FXN, GIPR, GNAT2, GNPTAB, GPR139, GPR19, GPRC5B, HNF4G, HOXB3, HOXB5, HPR, HS6ST3, ICAM5, IL16, IL1RAP, INHBB, KCNMA1, KLK12, KLK7, LEPR, LHFPL3, LINGO2, LRRC2, MAP2K5, METTL15, MIA, MRPL16, MRPS22, MYCBP, NALF1, NCAM2, NEGR1, NMI, NPC1, NRXN3, NUP98, NXPE1, OR10R2, OR2B11, PACS1, PAX5, PCDH9, PLA2G2A, PNPLA3, POC5, PRKCH, PRTN3, PTDSS2, PTPRG, RABEP2, RAMP3, REXO4, RPTOR, RTP4, SAA2, SCNN1A, SDCCAG8, SEMA4D, SERPINA4, SERPINA5, SH2B1, SLC35A1, SLC41A2, SLC8A1, SNRPA, SOX6, SSR3, SUGP1, TBCE, TCF7L2, TECTB, TENT5A, TFAP2B, TGM2, TMEM18, TNFAIP6, TNKS, TNNI3K, TRIM66, TTC28, TXNL4B, UGT1A1, UGT1A10, UGT1A3, UGT1A4, UGT1A5, UGT1A6, UGT1A7, UGT1A8, UGT1A9, VIPR1, WFIKKN2, WWOX
Column: mmc4.xls-obesity_GWAS_genes-Unnamed_8

Genes (79): ANP32A, AQP9, B2M, BCL2A1, CARD16, CCL3L1, CCL4L2, CCNL1, CCRL2, CIRSR, CLEC4E, COXFA4L3, CSF3R, CXCL8, CXCR4, CYSTM1, DDIT3, DDX60L, FCER1G, FCGR3B, FFAR2, FPR1, FTH1, G0S2, GADD45B, GK, H2AC19, H3-3A, H3-3B, HCAR2, HCAR3, HERC5, HES4, HLA-B, HLA-C, HLA-E, IFIT2, IFIT3, IFITM1, IFITM2, IFITM3, IL1RN, IRF7, ISG15, ISG20, IVNS1ABP, LCP2, LITAF, MXD1, NADK, NAMPT, NBN, NFKBIA, NINJ1, OSM, PHACTR1, PI3, PLAU, PLAUR, PLEK, PNRC1, PPIF, PPP1R15A, RNF213, RSAD2, S100A8, S100A9, SAT1, SDCBP, SLC25A37, SMCHD1, SOD2, SQSTM1, SRGN, TAGAP, TAOK1, TNFAIP6, TREM1, ZFP36
Column: mmc8.xlsx-DEG-Supp_Table_9_Severe_cluster_11_DEGs
Caption: each computed cluster using three statistical tests: Wilcoxon-ranked sum test, t-test, t-test overestimated variance (**Table S9**)  Table S9. DE genes of severe clusters, related toFigure 2

Paper: PMC8384759
